Paper: PMC6687954
Gene lists read by software from the paper's tables and supplementary files (Rummagene). Names were converted to human gene symbols, whatever the organism studied; row order is not kept.

Column: supplemental_tables_ddz094.docx-0-Hyperglycaemia_25mM_glucose_assay_Independent_t-test_p_0_016; supplemental_tables_ddz094.docx-0-Hyperglycaemia_25mM_glucose_assay_Independent_t-test_p_0_016_6; supplemental_tables_ddz094.docx-0-Hyperglycaemia_25mM_glucose_assay_Independent_t-test_p_0_016_18; supplemental_tables_ddz094.docx-0-Hyperglycaemia_25mM_glucose_assay_Independent_t-test_p_0_016_19; supplemental_tables_ddz094.docx-0-Hyperglycaemia_25mM_glucose_assay_Independent_t-test_p_0_016_20
Caption: Click here for additional data file
Genes (29): ARNT ARX DDIT3 FOXO1 GCG GCK HES1 HIF1A INS LDHA MAFA MAFB MYC NANOG NEUROD1 NKX2-2 NKX6-1 PAX4 PAX6 PDX1 POU5F1 PTPN1 SLC16A1 SLC2A2 SLC2A4 SOX9 SST STK11 SYP

Column: supplemental_tables_ddz094.docx-1-Gene
Caption: Click here for additional data file
Genes (24): ARNT ARX DDIT3 FOXO1 GCG GCK HHEX INS LDHA MAFA MAFB MT-ND1 NANOG NKX2-2 NKX6-1 PAX4 PAX6 PDX1 POU5F1 SLC16A1 SOX9 SST STK11 SYP

Column: supplemental_tables_ddz094.docx-2-25_mM_high_glucose_Independent_Samples_Test_p_0_01
Caption: Click here for additional data file
Genes (20): AKAP17A HNRNPA0 HNRNPA1 HNRNPA2B1 HNRNPD HNRNPH3 HNRNPK HNRNPM HNRNPUL2 IMP3 LSM14A LSM2 PNISR SF3B1 SRSF1 SRSF2 SRSF3 SRSF6 SRSF7 TRA2B

Column: supplemental_tables_ddz094.docx-3-25_mM_high_glucose_Independent_Samples_Test_p_0_016; supplemental_tables_ddz094.docx-3-25_mM_high_glucose_Independent_Samples_Test_p_0_016_6; supplemental_tables_ddz094.docx-3-25_mM_high_glucose_Independent_Samples_Test_p_0_016_12; supplemental_tables_ddz094.docx-4-0_5_mM_Palmitic_Acid_Independent_Samples_Test_p_0_016; supplemental_tables_ddz094.docx-4-0_5_mM_Palmitic_Acid_Independent_Samples_Test_p_0_016_6; and 1 more
Caption: Click here for additional data file
Genes (5): INS NANOG PAX6 POU5F1 PTPN1

Column: supplemental_tables_ddz094.docx-7-Control_vs_24_hrs_25_mM_glucose_p_0_050
Caption: Click here for additional data file
Genes (17): ARX FOXO1 GCG GCK HHEX INS MAFA MT-ND1 NANOG NKX2-2 NKX6-1 PAX4 PAX6 PDX1 POU5F1 PTPN1 SST

Column: supplemental_tables_ddz094.docx-11-Gene_Symbol
Caption: Click here for additional data file
Genes (37): ARNT ARX DDIT3 FOXO1 GCG GCK GUSB HES1 HHEX HIF1A HPRT1 INS LDHA MAFA MAFB MYCL NANOG NEUROD1 NEUROG3 NKX2-2 NKX6-1 ONECUT1 PAX4 PAX6 PDGFRA PDX1 POU5F1 PPIA PTF1A PTPN1 SLC16A1 SLC2A2 SOX9 SST STK11 SYP VIM

Column: supplemental_tables_ddz094.docx-12-Gene_symbol
Caption: Click here for additional data file
Genes (23): AKAP17A GUSB HNRNPA0 HNRNPA1 HNRNPA2B1 HNRNPD HNRNPH3 HNRNPK HNRNPM HNRNPUL2 IDH3B IMP3 LSM14A LSM2 PNISR PPIA SF3B1 SRSF1 SRSF2 SRSF3 SRSF6 SRSF7 TRA2B
